Paper: PMC6865583
Gene lists read by software from the paper's tables and supplementary files (Rummagene). Names were converted to human gene symbols, whatever the organism studied; row order is not kept.

Column: ol-18-06-6583.nxml--Gene_symbol
Caption: the hub genes. The names, abbreviations and functions of these genes are presented in **Table II**  Functional roles of the 10 hub genes with degree of connectivity ≥10TOP2APAICSCDK1CKS2CKAP2CEP55VEGFAPHLPP2RRM2NEK2
Genes (10): CDK1 TOP2A VEGFA CKS2 CEP55 PAICS PHLPP2 CKAP2 RRM2 NEK2
